Paper: PMC4692059
Source: Rummagene, which extracts columns of genes from supplementary tables. Genes are given as human symbols even where the study used another organism, and not in the table's order.

Column: pone.0144708.s004.docx-0-Identifier
Caption: regulation of cell cycle (CHFR, RPS27L, SCRIB, TPR), and apoptosis (BFAR, EIF2AK2, SCRIB, TNFSF9) (**S4 Table**)  Differentially expressed genes for L-OHP response of the 15 CRC cell lines having at least a 1.5-fold change.(DOCX)  Click here for additional data file
Genes (25): CBLC, CCNO, CMBL, CRLF3, EHD2, EML3, EPHB4, GLI2, GNB1L, GRTP1, GSTO2, KCNK1, KRTCAP3, MAP4K2, MTAP, MTARC2, NFXL1, NRBP2, PAQR7, RPL13A, RPS27L, SPRYD3, STK39, TNFSF9, XPNPEP1

Column: pone.0144708.s003.docx-0-Identifier
Caption: Genes differentially expressed with respect to 5-FU sensitivity are listed in **S3 Table**  Differentially expressed genes for 5-FU response of the 15 CRC cell lines having a 1.5-fold change or more.(DOCX)  Click here for additional data file
Genes (47): ADAM9, ANXA3, C8orf76, CDK2AP2, CHRAC1, CHURC1, CMTR2, COMT, CYB561, DNAL4, EBAG9, EFR3A, FAM149B1, GFUS, GSDMD, GSTO2, HOOK2, HSP90B1, HYOU1, LACTB2, LMCD1, MLPH, MTFR1, NOXO1, NT5C2, NXN, OSGIN2, PEX2, PLEKHA1, PROM2, SCNN1A, SH3KBP1, SLC16A5, SLC45A3, SLC52A2, STN1, STT3A, TATDN1, TERF1, TMEM125, TRAM1, TRIOBP, TSPAN14, TSTD1, VPS28, WDR41, ZNF239

Column: pone.0144708.s005.docx-0-Identifier
Caption: (LOC644914, LOC440926, H3F3A, SPDEF, SMARCC1, TAF4B, MSRB2, NUCB1, PROX1, TBL1XR1, ZNF75A) (Fig 4C and **S5 Table**)  Differentially expressed genes for BEZ235 response of the 15 CRC.(DOCX)  Click here for additional data file
Genes (43): ANXA2R, ANXA9, ARSD, C9orf152, CD63, CHMP4A, CHURC1, CTSH, ECH1, ERN2, G6PD, H3-3A, HENMT1, HINT2, KLHDC2, LIMCH1, LMCD1, LRP5, LYZ, MGLL, MLPH, MSRB2, MUC5AC, NUCB1, PIK3C2B, PPT1, PROM2, PROX1, PRTFDC1, RAB11A, RAP1GAP, SBSPON, SCARB2, SEC24D, SH3TC1, SMIM14, SNTB1, SPDEF, SPRY1, SSR4, TFF3, TIMP4, UCP2
